Paper: PMC8185089
Source: Rummagene, which extracts columns of genes from supplementary tables. Genes are given as human symbols even where the study used another organism, and not in the table's order.

Column: 41467_2021_23614_MOESM6_ESM.xlsx-without_imputation-Unnamed_37
Caption: with EDS1, we enriched for EDS1 protein from a transgenic Col eds1 line expressing pEDS1:EDS1-YFP4**3**  Supplementary Data 3
Genes (22): DMKN, FLG, FLG2, HRNR, KRT1, KRT10, KRT14, KRT15, KRT16, KRT17, KRT19, KRT2, KRT23, KRT4, KRT5, KRT6A, KRT6B, KRT6C, KRT77, KRT78, KRT9, PRSS1
